Source: Rummagene, which extracts columns of genes from supplementary tables. Genes are given as human symbols even where the study used another organism, and not in the table's order.

Genes (9): ARHGAP35, ASH1L, DCUN1D4, HLA-G, KIFAP3, NUP54, SCRG1, SUPT16H, TMLHE
Column: fphar-09-00584.nxml--Gene_Name
Caption: Table **1**  Top 10 most differentially expressed circRNAs between PANC-1 and PANC-1-GRSUPT16HNUP54ASH1LTMLHESCRG1ARHGAP35KIFAP3SNORD114-1DCUN1D4HLA-G

Paper: PMC5996282
